Gene lists read by software from the paper's tables and supplementary files (Rummagene). Names were converted to human gene symbols, whatever the organism studied; row order is not kept.

Genes (5): TMEM229B ST8SIA6 CRYBG1 NFAM1 DHRS9
Column: jci-135-182417-s162.pdf-10-Unnamed_2

Paper: PMC11996885
